Gene lists read by software from the paper's tables and supplementary files (Rummagene). Names were converted to human gene symbols, whatever the organism studied; row order is not kept.

Genes (15): COL1A1, COL4A5, NID1, DCN, MMP9, TFPI, ELN, F2R, PLG, NGF, MATN2, COL1A2, SERPINE2, CXCL1, FBLN2
Column: 41598_2018_20721_MOESM9_ESM.xlsx-10_3-Gene
Caption: candidate genes (LDLR, APOE, SCARB1, and NOS3) (Fig. 3A and Supplementary Tables 1 and **8**)  Supplementary Table 8

Genes (12): LRP1, PLAT, COL4A5, SERPINE2, ELANE, PLAU, MMP14, MMP9, MMP2, FBLN2, MATN2, DCN
Column: 41598_2018_20721_MOESM9_ESM.xlsx-17_3-Gene
Caption: candidate genes (LDLR, APOE, SCARB1, and NOS3) (Fig. 3A and Supplementary Tables 1 and **8**)  Supplementary Table 8

Genes (6): TGFB2, VEGFA, THBS1, DCN, TGFB3, COL4A1
Column: 41598_2018_20721_MOESM9_ESM.xlsx-18_4-Gene
Caption: candidate genes (LDLR, APOE, SCARB1, and NOS3) (Fig. 3A and Supplementary Tables 1 and **8**)  Supplementary Table 8

Genes (9): GNA11, ADM, EDNRB, CMA1, EDN3, CALCRL, NPPC, ECE1, EDN1
Column: 41598_2018_20721_MOESM9_ESM.xlsx-36_4-Gene
Caption: candidate genes (LDLR, APOE, SCARB1, and NOS3) (Fig. 3A and Supplementary Tables 1 and **8**)  Supplementary Table 8

Genes (31): SRGN, ELN, SCUBE3, HAPLN1, FBN1, VCAN, COL4A4, TIMP3, COL1A2, COL4A6, COL18A1, SURF4, MMP9, FN1, COL4A1, TIMP1, DCN, COL4A3, P4HB, THBS2, TIMP2, COL4A2, BTC, BGN, TFPI, TGFB2, COL1A1, TGFB1, COL4A5, THBS1, ECM1
Column: 41598_2018_20721_MOESM9_ESM.xlsx-69_5-Gene
Caption: candidate genes (LDLR, APOE, SCARB1, and NOS3) (Fig. 3A and Supplementary Tables 1 and **8**)  Supplementary Table 8

Genes (7): GNAI2, C5AR1, EDNRA, GDI1, GNAI3, RGS14, GNB2
Column: 41598_2018_20721_MOESM9_ESM.xlsx-72_6-Gene
Caption: candidate genes (LDLR, APOE, SCARB1, and NOS3) (Fig. 3A and Supplementary Tables 1 and **8**)  Supplementary Table 8

Genes (37): COL5A1, FGF2, CFH, VEGFA, IGFBP5, BGN, THBS1, PDGFB, ECM1, CD47, ITGAV, TNFRSF11B, ELANE, MMP9, COL4A1, JAG1, COL18A1, DCN, TRIB3, CORO1A, SPARC, COL1A1, TFPI, APP, CD36, LRP1, LRP5, CALR, COL3A1, ITGB3, AKT2, MMP2, TGFB1, FN1, FBN1, SCARB2, CTSG
Column: 41598_2018_20721_MOESM9_ESM.xlsx-82_4-Gene
Caption: candidate genes (LDLR, APOE, SCARB1, and NOS3) (Fig. 3A and Supplementary Tables 1 and **8**)  Supplementary Table 8

Genes (63): VKORC1, SERPING1, F13A1, IGF1, MFAP2, FN1, IGFBP3, C1QB, C1QC, BDKRB2, ECE1, PLAT, F2R, ICAM1, C3, F2, DCN, THBD, IGFBP5, CFD, SERPINB6, CD93, ITGB1, ITGB2, FGG, FGA, SERPINE1, PLAUR, GGCX, NID1, PTX3, CFB, SPP1, CTSG, CTSK, ELANE, SERPINF2, KLK1, PLAU, C6, FBN1, CDH5, IGFBP1, F2RL3, CFH, F2RL2, KNG1, SPARC, FBLN1, THBS1, SERPINA5, AGT, F8, F10, SERPINE2, SERPINB8, KLKB1, COL4A1, PROS1, ITGAM, C1QA, TF, PROZ
Column: 41598_2018_20721_MOESM9_ESM.xlsx-84_3-Gene
Caption: candidate genes (LDLR, APOE, SCARB1, and NOS3) (Fig. 3A and Supplementary Tables 1 and **8**)  Supplementary Table 8

Genes (58): ITGA5, PXN, SPARC, MATN2, THBS1, IGFBP3, CCL5, BGN, CFH, PLAT, PTK2B, COL7A1, TGFB2, PF4, MMP9, CXCL12, ADAMTS4, TGFB1, ACHE, LUM, PDGFA, FN1, FBN1, CFB, FYN, MMP14, CD44, ITGB1, APP, PDGFB, FBLN5, COCH, ILK, C1QB, MYOC, LGALS3BP, TGFBI, CTSG, CFI, ALB, HRG, MMP2, DPP4, COL4A1, DCN, PLAUR, NID1, TLN1, COL8A1, CD36, C1QC, FBLN2, FBLN1, TGFB3, PLA2G2A, SDC4, RACK1, CAV1
Column: 41598_2018_20721_MOESM9_ESM.xlsx-89_3-Gene
Caption: candidate genes (LDLR, APOE, SCARB1, and NOS3) (Fig. 3A and Supplementary Tables 1 and **8**)  Supplementary Table 8

Genes (29): EPN2, PRNP, FOXG1, VLDLR, GCDH, PLTP, NOS3, SCARB1, FBXL12, CTSB, TYRO3, MAPT, MID1IP1, LDLR, ST13, CSNK2A1, LCAT, HTRA1, RHEB, ACTG1, APP, RPL4, APOE, LOXL4, A2M, PSEN1, LRP8, MAP2, CDC37
Column: 41598_2018_20721_MOESM9_ESM.xlsx-91_4-Gene
Caption: candidate genes (LDLR, APOE, SCARB1, and NOS3) (Fig. 3A and Supplementary Tables 1 and **8**)  Supplementary Table 8

Genes (75): CBLB, PLCG2, HRAS, TLR3, INPP5D, SH2D1A, SOCS3, SOS1, FCER1A, CD209, PIK3R2, LTBR, CSK, PIK3R1, FYN, ITSN1, CEACAM8, PTPN6, TLR2, HSP90AA1, LAT, TNFRSF1A, CBL, SH3KBP1, S100A8, PRKCD, FBXO6, JAM3, CSF2RB, HNRNPR, ICAM1, SYK, TYK2, ACTB, ICAM2, ANXA7, SRC, HSP90AB1, ITGB5, CRK, HSPA1B, VAV1, ZAP70, LYN, JAK2, PTK2, HCK, FGR, PLAUR, TNFRSF1B, ITGB2, HSPA1A, SHC1, PRKCB, THY1, LRP1, GRB2, PTPN11, INPPL1, APP, ITGAM, ICAM4, FCGR3A, RASA1, YES1, ITGAV, GRAP2, NCK1, SOCS1, PLCG1, BTK, MUC1, PDGFB, CSF1, SPN
Column: 41598_2018_20721_MOESM9_ESM.xlsx-108_3-Gene
Caption: candidate genes (LDLR, APOE, SCARB1, and NOS3) (Fig. 3A and Supplementary Tables 1 and **8**)  Supplementary Table 8

Genes (10): ADAMTS1, VEGFA, FABP4, FURIN, KATNA1, VCAN, LIPE, MAPK1, MAPK3, A2M
Column: 41598_2018_20721_MOESM9_ESM.xlsx-116_1-Gene
Caption: candidate genes (LDLR, APOE, SCARB1, and NOS3) (Fig. 3A and Supplementary Tables 1 and **8**)  Supplementary Table 8

Genes (10): PF4, VCAN, LDLR, SRGN, THBD, CXCR3, CXCL8, FGF2, CCL5, CXCL12
Column: 41598_2018_20721_MOESM9_ESM.xlsx-119_6-Gene
Caption: candidate genes (LDLR, APOE, SCARB1, and NOS3) (Fig. 3A and Supplementary Tables 1 and **8**)  Supplementary Table 8

Genes (43): PTEN, TRAF6, GADD45G, HSPA1B, UBC, ANXA2, DCTN1, CALM3, MLH1, PKN1, MAP2K6, MAP3K20, SERINC1, MAPK12, MAP3K4, GADD45A, GADD45B, SRF, MAPK3, STAT4, SMAD3, MAP3K7, LRRK2, CALM2, APP, SMAD7, PPM1A, PAM, MAPK14, MAP3K5, CALM1, MAP2K4, PEX5, FOS, MYB, GNB2, PLCB2, RELA, TAOK2, HSPA1A, GLUL, RAC1, MAPK1
Column: 41598_2018_20721_MOESM9_ESM.xlsx-124_1-Gene
Caption: candidate genes (LDLR, APOE, SCARB1, and NOS3) (Fig. 3A and Supplementary Tables 1 and **8**)  Supplementary Table 8

Genes (44): TFPI, COL5A2, TGFB1, ITGAV, GNA15, ITGB1, FBN1, ITGA1, CALCR, CTSG, CALR, ECM1, NID1, SPARC, FN1, CD36, COL3A1, LAMB3, APP, CD47, CFH, HRG, COL1A1, DCN, COL13A1, MMP9, NID2, FGF2, DDR1, COL4A1, COL18A1, JAG1, COL7A1, COL5A1, LRP1, TGM2, IGFBP5, BGN, THBS1, TNFRSF14, PDGFB, LRP5, MMP2, VEGFA
Column: 41598_2018_20721_MOESM9_ESM.xlsx-126_2-Gene
Caption: candidate genes (LDLR, APOE, SCARB1, and NOS3) (Fig. 3A and Supplementary Tables 1 and **8**)  Supplementary Table 8

Genes (65): JAK1, PLSCR1, MAP3K4, LYN, CXCR4, IL6R, CCR1, RASA1, PPP3CB, YWHAB, IGF1R, FYN, IL12RB2, IL2RB, MAPK3, PRKCD, YWHAG, CBL, MAP2K5, IRS1, STAT3, PIK3R3, YAP1, GNAI1, ABL1, S1PR1, IL15, RACK1, SHC1, NME4, LEPROT, IL6ST, JAK2, EPOR, ADAM9, PTPN11, CASP7, ACADVL, STAT1, INSR, PTK2, ERBB3, SOCS3, VAV1, CSF1R, SH3KBP1, AXL, MAP2K2, IRF8, CSF3R, CSF1, GRB2, PTPN6, LEPR, SOCS2, MAP2K1, BAX, ERBB2, PTK2B, IRS2, GHR, LCK, FGFR3, CDC42, PDPK1
Column: 41598_2018_20721_MOESM9_ESM.xlsx-130_2-Gene
Caption: candidate genes (LDLR, APOE, SCARB1, and NOS3) (Fig. 3A and Supplementary Tables 1 and **8**)  Supplementary Table 8

Genes (108): CASP1, NOS1, TNFAIP3, PPP2CA, PRKACA, TNFRSF1B, FN1, IL1B, CALM3, ITCH, COPS5, YWHAH, RNF31, CDKN1A, ELOB, AKT1, ESR1, RBCK1, IL1R2, CSNK1E, NFKBIA, TGFB1, CSNK2A1, CASP4, CAV1, COPS7A, PIN1, TRAF6, APP, DERL1, CUL2, ARRB1, IKBKG, CDKN1B, PSMC5, TNF, CSNK2A2, PARP1, SMAD7, CUL1, PSMD1, ATP2A2, MAPKAPK2, HSPA4, COPS3, MAPK14, RNF7, TNFRSF1A, SPARCL1, FAS, TAB2, NPM1, RIPK1, BTRC, ADAM17, CALM1, BDNF, VCP, CALM2, CHUK, BGN, HIF1A, YWHAQ, IKBKB, SPOCK1, RELB, IL1R1, MAP3K7, TNFSF10, HOXB7, MMP2, MDM2, LYL1, A2M, MAP3K8, LTBR, BIRC2, FBXW11, HDAC5, CTNNB1, TAB1, TBK1, NUCLEOLIN, ELOC, VHL, CUL5, REL, MAP3K5, RBX1, SEC16A, SMURF1, NFKB2, RELA, DVL2, PABPC1, CXCR2, BCL10, DCN, TRADD, MCM7, CXCL8, TRAF2, NFKB1, MMP17, CSNK1A1, TNIP1, PSMA3, CDK2
Column: 41598_2018_20721_MOESM9_ESM.xlsx-130_3-Gene
Caption: candidate genes (LDLR, APOE, SCARB1, and NOS3) (Fig. 3A and Supplementary Tables 1 and **8**)  Supplementary Table 8

Genes (38): FYN, TRIM21, MYD88, CCL5, ITGA4, ITGB1, ITGB1BP1, CSNK2A1, LAT, SHC1, HNRNPA1, LGALS3, UBC, TFRC, FGR, PIK3R1, CBL, HSPA1B, TRAF5, LRP1, PPP2R1A, TRAF6, CD86, HCK, CD5, SYK, CD40, TNF, FCGR2A, APP, LCK, HSPA1A, TRAF2, RELA, TANK, TRAF3, LYN, FAF1
Column: 41598_2018_20721_MOESM9_ESM.xlsx-134_1-Gene
Caption: candidate genes (LDLR, APOE, SCARB1, and NOS3) (Fig. 3A and Supplementary Tables 1 and **8**)  Supplementary Table 8

Genes (111): ERBB2, TEK, PAG1, IL15RA, CBL, RAPGEF1, ZAP70, PECAM1, TNK2, LCK, ABL1, GAB2, PLCG2, CSF2RB, PDCD6IP, PTPN6, LCP2, CD2AP, JAK1, WAS, WIPF1, BLNK, IL15, NCK1, PXN, ADAM15, CD79B, BCR, APBB1IP, DOK1, EVL, STAT5A, DNM2, LAT, HCK, DOK2, IFNAR1, FCGR2B, CSK, LEPROT, IL2RG, IRS1, BCAR1, IL6ST, LILRB4, SKAP2, PIK3R2, FYN, CD8A, SH3KBP1, PTPN11, HRAS, LEPR, FLT1, IL2RB, IL13RA1, MED28, PIK3R1, SHC1, MAPK3, CCR3, IRS2, GRB2, VAV1, SEMA4D, SIRPA, PIK3CB, GAB1, MAP4K1, FCGR2A, CHST15, CRKL, TYK2, KIT, ABI1, PLCG1, ASAP1, PTK2, TFG, ABL2, ERBB3, PAK2, SYK, STAT5B, GHR, VAV2, NEDD4, INSR, IL4R, AXL, PDGFRB, PTPRCAP, PTPRC, KDR, CD2, SOS1, EPOR, MS4A2, MAP4K5, CD247, CD19, LIFR, MET, PLAUR, LYN, JAK2, KHDRBS1, PDCD1, PTK2B, RASA1, TIE1
Column: 41598_2018_20721_MOESM9_ESM.xlsx-137_2-Gene
Caption: candidate genes (LDLR, APOE, SCARB1, and NOS3) (Fig. 3A and Supplementary Tables 1 and **8**)  Supplementary Table 8

Genes (14): ITIH4, C1QA, C3, SDC1, IGFBP3, CXCL12, FGF2, C1QC, CFH, THBS1, LRP1, FN1, SERPINA1, C1QB
Column: 41598_2018_20721_MOESM9_ESM.xlsx-142_2-Gene
Caption: candidate genes (LDLR, APOE, SCARB1, and NOS3) (Fig. 3A and Supplementary Tables 1 and **8**)  Supplementary Table 8

Genes (56): RELA, RAC1, STAT1, HNRNPD, EWSR1, RPSA, GSK3A, IGF1R, SOCS3, PXN, CALM3, TGFBR2, INSR, SELL, FYN, PRKCI, CDC42, NFE2L2, PTPN11, GRB2, CDK2, SMAD9, PLEC, PPP1R14A, VHL, CD36, SRC, PRKCD, BRCA1, FGFR1, PARD6A, NOS3, ITGB4, IRF3, AKAP13, CDKN1A, NUMB, APP, ACTB, PRKCH, PDPK1, CALM1, IRF2, HSPA2, CALM2, MEN1, HSP90AA1, SMAD3, CCNE1, PRKD1, ITGB2, CASP3, UBC, ACP1, HSP90AB1, SMAD2
Column: 41598_2018_20721_MOESM9_ESM.xlsx-143_5-Gene
Caption: candidate genes (LDLR, APOE, SCARB1, and NOS3) (Fig. 3A and Supplementary Tables 1 and **8**)  Supplementary Table 8

Genes (46): PDGFB, TGFB2, CD44, COCH, COL1A1, DDR1, TGFBR2, LTBP3, TNF, PTGS1, BGN, ITGA5, A2M, ENG, P4HB, MMP9, ITGB1, NID1, TGFB1, COL1A2, MMP2, COL8A2, CCN2, HTRA1, BMP2, VWF, MATN2, FMOD, THBS1, FBN1, NID2, CAV1, TGFBI, MMP14, TGFBR1, DAXX, CD36, BMP1, FN1, PDGFA, PRELP, DCN, TGFBR3, IGFBP3, SPARC, TGFB3
Column: 41598_2018_20721_MOESM9_ESM.xlsx-163_1-Gene
Caption: candidate genes (LDLR, APOE, SCARB1, and NOS3) (Fig. 3A and Supplementary Tables 1 and **8**)  Supplementary Table 8

Genes (59): ANGPT2, PIK3CD, SH3KBP1, SYK, KRAS, CRK, PTPN1, IRS2, GRB10, GSN, RASGRP3, PTPRC, ERBB3, LCK, ERBB2, PTPN11, NEDD9, PTK2, KIT, TNFRSF1A, PIK3R2, NRAS, RAF1, PRKCD, FYN, SHC1, CD79A, HRAS, PIK3R3, ZAP70, PDGFRB, CD3E, FTL, CBL, TUBA1B, RPS6KB1, MRAS, FASLG, TOM1L1, LYN, GRB2, CD5, DGKZ, CD40, IRS1, PTPN6, GNB2, PAK1, CD28, CD19, PIK3CA, TEK, ATP5IF1, CSF2RB, GAB1, STAT1, PIK3R1, CBLB, NHERF2
Column: 41598_2018_20721_MOESM9_ESM.xlsx-171_2-Gene
Caption: candidate genes (LDLR, APOE, SCARB1, and NOS3) (Fig. 3A and Supplementary Tables 1 and **8**)  Supplementary Table 8

Genes (388): CS, HLA-DQB1, ZFP36L2, HDGFL1, PPP2R3A, HSPA1L, BMS1, NBEAL1, UNC13A, MACC1, SNF8, FAM177B, AGAP1, CDK15, ZEB2, ING1, PEMT, CNPY2, GOSR2, FGD5, GSTM1, CETP, SHC1, PCSK9, PRRC2A, PRSS12, PARP12, MCU, GUCY1A1, DEF6, VAMP8, DYDC1, SPRYD4, BLTP3A, PSMA5, PLA2G12B, HLA-DRB3, B4GALT5, ARHGAP15, GINM1, QPCTL, ZNF827, DAP3, MAT1A, ACAD10, UFL1, YY1AP1, CARF, APOF, TAF1A, ATIC, SLC22A3, MAD2L1, PPP2R2A, DDX31, MAP3K11, GPR22, SPECC1L, SLC39A5, ZNF652, SMG6, BROX, IER3, CBLL1, SURF6, P4HA2, ADRA1A, FHL3, HCN3, COXFA4L2, ASH1L, PPIL4, IL23A, SF3A3, TENT5A, LPA, FAM117B, ATP5MK, PTPN11, PCMT1, LRP11, KCNN3, ARHGEF26, HBP1, BCAP29, ZHX3, APOE, LRP1, MAPK14, HLA-DQA1, CCDC97, MICB, KATNA1, RBMS2, FAS, TCTN1, COQ10A, MXRA7, SHMT2, SLC22A4, CAMK2G, DHX37, TNF, LTA, SIDT2, STAG1, TCP11, TSPAN14, NOS3, MSL2, RAI1, HLA-DRB1, PPHLN1, TMEM91, ZNF76, ZC3HC1, NDST3, HNF1A, RASD1, BCAM, SLC44A2, PDS5B, FNDC3B, PKLR, PCNX3, SFXN5, KLHDC10, LIPA, CAVIN1, RELA, BMAL1, FLT1, ANKS1A, SMAD3, OIT3, UMPS, KCNE2, FLCN, ABCG8, NECTIN2, IL6R, ZSWIM8, HSPA1A, HLA-DRB4, ANKRD52, HLA-C, SNRPC, DISP1, SNX6, ACYP1, FURIN, MLH3, NAA25, TCF21, ZC3H12D, SKI, LDLR, SNRPD2, USP39, CRHR1, CTSH, OAZ3, FN1, EDNRA, FCHO1, SH3PXD2A, VAMP5, APOC1, TRIM65, ZPR1, CNNM2, STAT2, TAGLN2, TAP2, GNGT2, NAB2, WBP2, TMED10, IFNA21, TSR1, DDAH2, ARMC12, PNLDC1, MAP3K7CL, BCAR1, GALK1, EIF2B2, SH2B3, GGCX, SORT1, CALCOCO2, BORCS7, PMVK, COL4A1, INTS10, EXOC6B, UTP11, SLC68A1, HNRNPUL1, AS3MT, FBXL17, ARL3, FGF5, RBBP9, LDLRAD2, RORC, DAB2IP, IRX1, NAV1, SOD2, KANSL1, MAT2A, MARK4, DPYSL2, UBL3, ZC2HC1C, SCARB1, BRAP, ACVR2A, KCNH7, PIK3CG, NME9, SON, CELSR2, IFIT3, UBE2Z, NOA1, SCNM1, DHX36, FHL5, MAN2A2, KANK2, MRPL9, ASCC1, IGF2R, ANGPTL4, TBX2, SKAP1, N4BP2L2, ALDH5A1, KCNJ13, ZCRB1, NT5C2, TDRKH, SF3A1, CDH13, MICU1, GPR149, CDKN2B, MIA3, ALDH2, SURF1, IFNA4, MICA, TAGLN, HHIPL1, LST1, SKIC2, BSND, DSTN, RASGEF1B, ILF3, CENPW, SLC45A4, ELAPOR1, IGF1R, TNXB, TAFA2, MRAS, TRIM47, ILRUN, EPS8L3, RNF157, MAP9, RAB5B, CARS2, SPHKAP, H3-3B, CYP20A1, TRAFD1, ATXN2, CYP4F2, INPP5B, ARNT, YRDC, ADM, ACTR1A, SLC44A4, THADA, REST, FES, ATP8B2, HDAC9, KCNK5, GIGYF2, LMOD1, CRABP1, ICA1L, TRIB1, PSRC1, ADAM15, CARM1, TOM1L2, PTPRT, SFXN2, C2, N4BP2L1, PRXL2A, SREBF1, STAT6, SLC22A2, FBF1, ACOX1, ATP5MC1, ITGB5, ZNF507, PBXIP1, OSM, TMEM41B, ANXA11, PLCG1, UBALD2, GPN3, PSMB9, FIGN, POFUT4, PREX1, ARHGAP42, ABO, TLR10, RAPGEF6, SVEP1, GIP, DYDC2, COL4A2, JCAD, PHACTR1, SIPA1, LPL, ANKRD10, TBXAS1, GON4L, AIF1, RRBP1, LTB, MAP1S, PLG, ARL15, HLA-DRB5, SRR, IRAG1, BCAS3, WDR12, PAN2, NUP43, IPO9, C19orf38, CCDC167, CYP17A1, ACTA2, APOB, SWAP70, SMARCA4, DUS4L, SHISA4, MC4R, COG5, AIDA, CARMIL1, GNLY, PLPP3, MRPL38, RPS26, SLC22A5, FAM114A1, GALNT4, DGKH, PAPPA, NEK9, HECTD4, ATP2B1, SNIP1, ADAMTS7, SNORC, PCCB, FBXO46, TNS1, LATS1
Column: 41598_2018_20721_MOESM2_ESM.xlsx-Supplementary_table_1a-Unnamed_1
Caption: gene was the sum of the weighted score across the six categories (Supplementary Table **1A**)  Supplementary Table 1

Genes (177): FN1, TSPAN14, SH2B3, TBX2, EXOC6B, MICU1, ACYP1, SLC22A3, NT5C2, JCAD, BCAM, SLC22A2, RELA, TAGLN, ZNF827, ALDH5A1, SF3A1, ASCC1, ZC3H12D, PHACTR1, NDST3, SH3PXD2A, CTSH, SRR, B4GALT5, TNF, DAP3, VAMP8, KANSL1, C12orf43, CYP4F2, HDAC9, TBXAS1, PAN2, PAPPA, INPP5B, UNC13A, MAP1S, FCHO1, HCN3, MRAS, APOB, EDNRA, PCSK9, TAGLN2, SVEP1, DAB2IP, FES, TAF1A, DDX31, FBXL17, FURIN, HNRNPUL1, ACOX1, PARP12, FGD5, LPA, N4BP2L1, SREBF1, BCAR1, SLC45A4, UBALD2, KCNJ13, HHIPL1, RRBP1, LPL, OAZ3, ITGB5, MLH3, TAFA2, AGAP1, COL4A2, ZNF507, MARK4, PEMT, PIK3CG, STAT2, SLC22A5, ABCG8, ZEB2, IL6R, TMEM91, C19orf38, ARL15, PCCB, STAG1, ICA1L, IRAG1, PPHLN1, TMEM41B, CARS2, ZSWIM8, BMAL1, PTPRT, MSL2, TDRKH, CELSR2, CYP17A1, FAM177B, GUCY1A1, SCARB1, BLTP3A, ATP2B1, CDH13, APOE, MAPK14, TCF21, SPHKAP, KCNK5, GOSR2, PCMT1, DGKH, N4BP2L2, SHC1, CCDC97, FHL5, PRSS12, IPO9, DHX37, DPYSL2, SMAD3, NOS3, CDKN2B, TLR10, ING1, UFL1, GNGT2, LDLR, LIPA, BCAS3, MAP3K7CL, DISP1, ZFP36L2, SON, REST, UBL3, SURF6, PDS5B, ARHGAP42, ZHX3, TNS1, SMARCA4, PLCG1, ADM, CAMK2G, CS, NECTIN2, CETP, PLPP3, IGF1R, LRP1, FLT1, IGF2R, FNDC3B, GIP, ANKRD10, CAVIN1, ACVR2A, ADAMTS7, SURF1, TMED10, APOC1, PLG, COL4A1, MXRA7, AIF1, QPCTL, KCNH7, ZC3HC1, ANGPTL4, THADA, CENPW, CNPY2, DHX36, GSTM1, CARM1, ARHGAP15
Column: 41598_2018_20721_MOESM2_ESM.xlsx-Supplementary_table_1b-List_of_prioritized_genes_at_GWS_p_5x10-8_and_FDR_5_loci
Caption: gene was the sum of the weighted score across the six categories (Supplementary Table **1A**)  Supplementary Table 1

Paper: PMC5821758
